Gene lists read by software from the paper's tables and supplementary files (Rummagene). Names were converted to human gene symbols, whatever the organism studied; row order is not kept.

Genes (9): AHRR CCL7 CNTNAP2 F10 GPSM2 MYO1G PHACTR4 PLXNB2 WDR72
Column: 13148_2017_362_MOESM1_ESM.docx-0-Gene
Caption: and the method developed by Horvath [20] (discussed in more details in Additional file **1**)  Supplementary methods and results. (DOCX 119 kb)

Genes (110): ABTB3 AKNA AKR1C3 ALKBH5 ANGPT4 APOLD1 ARHGAP22 ARID3A ARNT2 ARVCF ASGR1 ASPSCR1 ATG4D ATOH8 ATP6V0E1 AVP BATF2 BMP2 BMPR1B BSN CAMTA1 CCDC88C CFAP45 CHD4 CHD5 CHRNE CLIP4 CORO2B CRABP2 CRHBP DOCK6 ECEL1 EMILIN2 EMP1 EP400 ETV6 FBXL14 FER FGD5 FGF20 FOXI2 GP1BA GPR132 HECA HLA-DPB1 JAG1 KCNJ5 KRT7 LCN6 LGI1 MAMDC2 MAS1L MEGF6 MFAP4 MGP MRM1 MTURN MUC2 MYO5C N4BP3 NADK NFIX NHSL3 NPPA NUAK2 PDE7B PDZK1IP1 PFKP PIK3R2 PLCH1 PLD2 POLN PRPH PRRT1 PSD2 PURA RAB3C RAB6B RAI1 RHBDL3 RIPOR1 RSAD2 SCHIP1 SDC3 SH3PXD2A SHFL SIX2 SLC22A8 SLC2A5 SNED1 SNTB1 SP2 SPDEF SPRYD3 ST3GAL6 STK24 TEF TMEM140 TMEM40 TTC22 TTLL8 TUBB1 UBE2O VARS1 WNK2 XYLT1 ZC3H7A ZFAND3 ZNF267 ZNF609
Column: 13148_2017_362_MOESM2_ESM.xlsx-Table_S1-Unnamed_6
Caption: 10−7. In contrast, 335 CpGs were associated with CPO compared to CLO (Additional file **2**)  Additional tables. Table S1: EWAS results for CpGs differentially methylated in the CPOvsCLO comparison with Bonferroni P value <0.05. Table S2: EWAS results for CpGs differentially methylated in association with age at sampling with an uncorrected P value <0.05. Table S3: Differentially methylated regions (DMRs). Table S4: Top 5 GO terms and KEGG pathways for CpGs in DMRs. Table S5: Genes that have previously been implicated in OFCs (in DisGeNET as of January 2017 and in a bioinformatics study by Funato et al., 2017). (XLSX 3061 kb)

Genes (526): ABCA4 ABCB1 ACTB ADAMTS20 ADH1C AHCY ALDH1L1 ALG3 ALPL ALX1 ALX3 ALX4 AMER1 ANK1 ANKFN1 ANKS6 ANOS1 ARHGAP31 ARID1B ARNT ARX ASL ASS1 ASXL1 ATR ATRX ATXN3 AUTS2 AXIN2 B3GALT6 B3GAT3 B3GLCT BARX1 BCL3 BCOR BHLHE22 BHMT BHMT2 BMP2 BMP4 BMP6 BMPER BNC2 BPNT2 BRAF BRIP1 BRWD3 BSPRY BUB1B C2CD3 C9orf43 CALML3 CASK CBFB CBS CC2D2A CCL2 CD96 CDC6 CDH1 CDH11 CDH2 CDKN1B CDKN1C CDON CHD7 CHDH CHKA CHRNA1 CHRND CHRNG CHST14 CHSY1 CHUK CIB1 CILK1 CKAP2L CKAP4 CLPTM1 CLPTM1L COL11A1 COL11A2 COL2A1 COL8A1 COL9A2 COLEC11 COMT COTL1 CRB2 CRISPLD2 CRLF1 CRMP1 CRNKL1 CSRP3 CTCF CTH CYP1A1 CYP1A2 CYP26C1 CYP2E1 DCN DDX59 DENND1A DENND2B DHCR24 DHCR7 DHFR DHODH DIS3L2 DISP1 DLG1 DLX1 DLX5 DLX6 DMGDH DNTT DOK7 DPF3 DUSP6 DYNC2H1 DYNC2I1 DYNC2I2 EARS2 ECEL1 EDN1 EFTUD2 EGF EIF4A3 EIF4G2 EPG5 ERBB2 ERCC5 ESCO2 ETS1 EVC EVC2 EYA1 F13A1 FAF1 FAM20C FEZF1 FGD1 FGF1 FGF10 FGF17 FGF18 FGF19 FGF2 FGF3 FGF7 FGF8 FGF9 FGFR1 FGFR2 FGFR3 FHIT FILIP1L FKBP14 FKRP FKTN FLNA FLNB FLRT3 FLVCR2 FN1 FOLH1 FOLR1 FOLR2 FOLR3 FOXC2 FOXE1 FREM2 FTCD FTO FZD4 G6PC3 GABBR2 GABRA5 GABRB3 GAD1 GART GAS1 GATA3 GATA6 GDF1 GDF6 GJA1 GJB2 GLI2 GMPPB GNAI3 GNMT GNRH1 GNRHR GOLGA1 GPC3 GREM1 GRHL3 GRIP1 GRM7 GSTM1 GSTP1 GSTT1 GUSB HDAC8 HEMGN HHAT HIC1 HOXA2 HPGD HRAS HS6ST1 HSDL2 HYAL1 HYLS1 IFNG IFT140 IFT172 IFT80 IL17RD IL1B IL1RN IRF6 ITGB3 ITM2A JAG2 KANSL1 KAT6B KCNJ2 KIF21A KIF7 KIFBP KISS1 KISS1R KLHL26 KLHL41 KMT2D KRAS L1CAM LARGE1 LBX1 LHX8 LMNA LMX1B LOXL3 LRP4 MAFB MAP3K7 MAPKAP1 MASP1 MAT1A MAT2A MAT2B MBTPS2 MED12 MEGF10 MEIS2 MEOX1 METTL23 MID1 MKS1 MKX MMP13 MMP2 MMP25 MMP3 MMP9 MN1 MNT MORN5 MRM1 MSX1 MSX2 MTHFD1 MTHFD2 MTHFR MTHFS MTR MTRR MVB12B MYC MYH14 MYH3 MYH9 NAA16 NAT1 NAT2 NAT8 NBN NDFIP2 NEB NECTIN1 NECTIN2 NECTIN4 NEK1 NHLH1 NIPBL NOG NOS3 NPPB NR2C2 NR4A3 NR6A1 NRAS NRXN3 NSD1 NSD2 NSDHL NSMF NTN1 NXF3 OFD1 OR1K1 OR1N2 ORC1 OSR2 OTX2 PAFAH1B1 PAPPA PAX3 PAX6 PAX7 PAX9 PBX3 PCNA PCYT1A PDGFC PDGFRA PEMT PER1 PER3 PEX5 PEX7 PGAP2 PGAP3 PGM1 PHF8 PHGDH PIEZO2 PIGL PIGV PIK3R2 PITX1 PLCB4 POLR1C POLR1D POMT1 POMT2 PON1 PORCN POU3F4 PQBP1 PROKR2 PRR20A PRRX1 PRSS35 PSAT1 PTCH1 PTCH2 PTDSS2 PTEN PTPN11 RAD21 RAI1 RAPSN RARA RARB RARG RASGRF2 RB1 RBM10 RBM8A RECQL4 RIPK4 ROR2 RPE65 RPGRIP1L RPL11 RPL12 RPL26 RPL5 RPS17 RPS19 RPS26 RPS7 RUNX2 RYK SATB2 SC5D SCARF2 SCD5 SCLT1 SDC2 SEC23A SEMA3E SEPTIN9 SF3B4 SH2D3C SH3BP4 SHH SHMT1 SHMT2 SHTN1 SIM2 SIX3 SKI SKIC3 SLC16A1 SLC19A1 SLC25A13 SLC25A25 SLC26A2 SLC2A9 SLC35D1 SLC38A1 SLC38A3 SLC38A6 SLC39A13 SLC6A2 SMAD2 SMAD3 SMAD4 SMAD7 SMC1A SMOC1 SMS SNAP91 SNRPB SNX3 SNX30 SOX2 SOX9 SPECC1L SPINT2 SPRY2 SPRY4 SRY STAC3 STAMBP STK32B STOM STRA6 STX18 STXBP1 SUFU SUMO1 SUSD1 TAC3 TACR3 TBC1D2 TBC1D32 TBCE TBX1 TBX10 TBX15 TBX22 TBX4 TBXAS1 TCN2 TCOF1 TCTN2 TCTN3 TERT TFAP2A TGDS TGFA TGFB1 TGFB2 TGFB3 TGFBR1 TGFBR2 TGIF1 THADA TIMP2 TIMP3 TMCO1 TMEFF1 TMEM216 TMEM67 TNC TNNI2 TNNT3 TNS1 TNXB TP53 TP63 TPM2 TRMO TTC21B TTF2 TTLL11 TTR TWIST1 TXNDC16 TXNL4A TYMS UBB UFD1 UQCC2 UVRAG VAX1 WASHC5 WDR1 WDR11 WDR19 WDR35 WHRN WNT1 WNT11 WNT3 WNT3A WNT5A WNT7A WNT8A WNT9B WT1 XYLT1 YAP1 YWHAE ZEB2 ZIC2 ZIC3 ZMPSTE24 ZNF385B ZNF618 ZSWIM6
Column: 13148_2017_362_MOESM2_ESM.xlsx-Table_S5-Table_S5_Genes_that_have_previously_been_implicated_in_OFCs_in_DisGeNET_as_of_January_2017_and_in_a_bioinformatics_study_by_Funato_et_al_2017

Paper: PMC5465456
